Gene lists read by software from the paper's tables and supplementary files (Rummagene). Names were converted to human gene symbols, whatever the organism studied; row order is not kept.

Genes (9): ATR FANCA FANCB FANCC FANCD2 FANCE FANCF FANCI FANCM
Column: mmc1.doc-0-Fanconi_Anemia_FA
Caption: Supplementary Figure S1. Analysis of copy number variations (CNVs) in families A and B. (A) Array-CGH profile (180 K Agilent array) of chromosome X showing an interstitial deletion in patient III-1 of family A. The deletion (red box) in Xq13.3 spanned about 54 Kb (chrX:74,772,380–74,826,260, GRCh37/hg19) and was located within a genomic region devoid of genes annotated in the NCBI RefSeq database. (B) Detailed view of EXCAVATOR's output of two exemplificative chromosomes (9 and 19) in patient II-1 of family B. Any pathogenic CNV was detected in this patient.Supplementary Figure S2. Evaluation of sensitivity of Sanger sequencing in detecting mosaic mutations. Serial dilutions (from 80% to 2.5%) of a wild-type DNA with genomic DNA carrying the c.3712C > T (p.R1238C) mutation in exon 42 of COL4A1, deriving from a patient with early postnatal cerebrovascular events, were PCR-amplified and analyzed by Sanger sequencing. The “T” mutant allele was still detectable at the 10% mutant dilution.Supplementary Table S1. List of disease-genes associated with the most frequent Inherited Bone Marrow Failure Syndromes (IBMFS).Supplementary Table S2. Sequences and characteristics of primers used for mutation analysis

Genes (14): GATA1 RPL11 RPL15 RPL26 RPL35A RPL5 RPS10 RPS17 RPS19 RPS24 RPS26 RPS28 RPS29 RPS7
Column: mmc1.doc-0-Diamond-Blackfan_Anemia_DBA

Genes (9): ACD CTC1 DKC1 NHP2 NOP10 PARN RTEL1 TERT TINF2
Column: mmc1.doc-0-Dyskeratosis_Congenita_DC

Genes (7): ATR FANCA RPL5 RPS19 RTEL1 SLX4 TERT
Column: main.nxml--Gene
Caption: variant, either for predicted in silico overall neutral effect or for inconsistent inheritance pattern (**Table 1**)  List of candidate variants in Diamond-Blackfan Anemia (DBA), Fanconi Anemia (FA) and Dyskeratosis Congenita (DC)-associated genes detected in families A and B. RPL5 and RPS19 genes segregated with the disease in the two families. SLX4, FANCA, ATR and RTEL1 variants in family B were discarded because of the heterozygous state or overall neutral effect. TERT c.835G > A change was reported in ClinVar but was shown not to segregate with the disease [46]. The presence of compound heterozygous mutations was also excluded. PolyPhen2 and SIFT predictions were only available for non-synonymous polymorphisms or missense mutations. MAF: minor allele frequency; AD: autosomal dominant; AR: autosomal recessiveRPL5RPS19SLX4FANCAATRTERTRTEL1

Paper: PMC7129236
